Paper: PMC4668613
Gene lists read by software from the paper's tables and supplementary files (Rummagene). Names were converted to human gene symbols, whatever the organism studied; row order is not kept.

Column: 12944_2015_Article_160.nxml--Gene
Caption: kit (TianGen Biotech, China). The data were analyzed by using Rotor-gene Q software (ver. **1**)  Primers used for real-time PCRPPARγABCA1ABCG1SR-BIapoA-IABCG5ABCG8ABCB11ABCB4LXRαHMGRLDLRCYP7A1
Genes (9): ABCA1, ABCB11, ABCB4, ABCG1, ABCG5, ABCG8, CYP7A1, LDLR, SCARB1
